Paper: PMC3363957
Source: Rummagene, which extracts columns of genes from supplementary tables. Genes are given as human symbols even where the study used another organism, and not in the table's order.

Column: ajmg158A-0888.nxml--Gene
Caption: the splice sites (35/44), but none of these variants was predicted to be pathogenic (**Table I**)  List of Coding Variants Identified on the Residual Allele of Genes Mapping Within the 19p13.12–p13.13 Deleted RegionRFX1IL27RAAC022098.1PKN1GIPC1EMR3
Genes (5): ADGRE3 GIPC1 PKN1 RFX1 IL27RA
